Paper: PMC5161751
Source: Rummagene, which extracts columns of genes from supplementary tables. Genes are given as human symbols even where the study used another organism, and not in the table's order.

Column: mmc1.xlsx-Table_S1-Unnamed_29
Caption: and whose dephosphorylation was immediate and continuous, fitting an exponential decay (n = 275) (**Table S1**)  Table S1. CDK Substrate Sites, Related to Figures 1, 2, 4, 5A, and 5BList of all phosphosites defined as CDK substrate sites, early, mid or late annotation and the phosphorylation half-life, dephosphorylation rate, 1-NmPP1 IC50, 1-NmPP1 Hill Slope and area under curve (AUC) values calculated for each site. See STAR Methods for details of how CDK substrate sites were defined and how the corresponding values were calculated
Genes (63): BDP1 BRF1 BTAF1 CKAP5 DBNL DDX54 DIAPH1 DIS3L2 EIF3A EIF4B ERCC1 FEN1 GIGYF1 GTF2F1 HIRA INCENP INO80B INPP5J KIF22 KMT2E LEMD2 LNPK LRRC57 MAP3K4 MCM10 MCM4 MRGBP MSH6 MYBBP1A NCOR1 NIPBL NOLC1 NUP153 NUP214 NUP35 ORC1 ORC2 PAN3 PDE12 PHF12 PPHLN1 PRC1 PRPF3 PUM3 RAD52 RECQL4 RIF1 SAMD4B SF1 SFR1 SGO1 SMARCA4 SMC4 SNX8 SPTY2D1 SYNE4 TAF12 TMF1 TOPBP1 WAPL WDR43 WDR48 WRNIP1
